Source: Rummagene, which extracts columns of genes from supplementary tables. Genes are given as human symbols even where the study used another organism, and not in the table's order.

Genes (7): CDK5RAP1 MIEN1 CKLF POLR3E C3 CD82 POLR3F
Column: om5c00250_si_001.pdf-1-C32

Genes (11): C4A C7 C9 CD82 POLR3E PLAC8 C12orf57 POLR3F MIEN1 POLR3H TBL1XR1
Column: om5c00250_si_001.pdf-9-N4

Genes (5): MIEN1 PLAC8 TBL1XR1 POLR3F CD82
Column: om5c00250_si_001.pdf-9-Unnamed_1

Genes (5): C5 POLR3E POLR3H TBL1XR1 C9
Column: om5c00250_si_001.pdf-10-C7

Genes (5): CKLF CD82 NUCLEOLIN TBL1XR1 POLR3F
Column: om5c00250_si_001.pdf-11-Unnamed_1

Genes (8): TBL1XR1 CD82 POLR3G MIEN1 CKLF POLR3F POLR3E CNOT11
Column: om5c00250_si_001.pdf-14-C20

Genes (8): CD82 POLR3G CKLF POLR3F PLAC8 BBS9 TBL1XR1 SUPT20H
Column: om5c00250_si_001.pdf-17-C1

Genes (5): POLR3G CKLF CD82 PLAC8 TBL1XR1
Column: om5c00250_si_001.pdf-17-N1

Genes (5): MIEN1 CD82 POLR3F POLR3G CKLF
Column: om5c00250_si_001.pdf-20-C30

Genes (6): POLR3E POLR3F NR4A1 CD82 CNOT11 CKLF
Column: om5c00250_si_001.pdf-20-C35

Genes (7): POLR3F CKLF POLR3G CD82 NR4A1 MIEN1 NUCLEOLIN
Column: om5c00250_si_001.pdf-21-C21

Paper: PMC12421688
